Paper: PMC10166072
Gene lists read by software from the paper's tables and supplementary files (Rummagene). Names were converted to human gene symbols, whatever the organism studied; row order is not kept.

Column: mmc1.docx-3-Table_S4_Protein-ligand_interactions_as_visualized_using_LIGPLOT_Hydrogen_bonds_with_their_corresponding_lengths_are_shown_in_green
Genes (6): IL1B, IL2, CXCL8, IL6, IL10, TNF
